Paper: PMC9159866
Source: Rummagene, which extracts columns of genes from supplementary tables. Genes are given as human symbols even where the study used another organism, and not in the table's order.

Column: OMCL2022-4832611.nxml--miRNA_gene_name
Caption: the internal control gene GAPDH or U6. The employed primer sequences are listed in **Table 1**  The primer sequences of genes in RT-qPCR assaymiR-432miR-21a-3PmiR-21a-5PmiR-214-5PmiR-182-3PmiR-132-5PU6SOX4SLC38A1SORI1COL4A1CCL20SH3BGRLSC5DGFRA1FXYD1GAPDH
Genes (9): GFRA1, SC5D, GAPDH, FXYD1, SH3BGRL, SLC38A1, SOX4, COL4A1, CCL20
